Paper: PMC7518891 (part 1 of 3)
Source: Rummagene, which extracts columns of genes from supplementary tables. Genes are given as human symbols even where the study used another organism, and not in the table's order.

Column: elife-58374-supp1.xlsm-0_585-Symbol; elife-58374-supp1.xlsm-0_585-Symbol_1; elife-58374-supp1.xlsm-Common_in_all_3_datasets_0_585-Symbol; elife-58374-supp1.xlsm-Sheet12-Symbol
Caption: two time-points: 2 days and 5 days after spheroid formation were sequenced (Figure 3A, **Supplementary file 1**)  RNA-seq results when SOX11 is induced in cells grown in 2D, 3D for 2 days or 3D for 5 days
Genes (633): ABCC2, ABCD4, ABCG1, ABHD6, ABRACL, ACAA2, ACTN2, ADAM12, ADAM19, ADAMTS13, ADAMTS4, ADAMTS7, ADAMTS9, ADCY5, ADGRG3, ADH5, AGFG2, AKR7A3, ALDH3B1, ALDH7A1, ALDOC, ALS2CL, AMIGO2, ANKRD2, ANKRD53, ANKRD65, ANO8, ANTXR1, ANTXR2, AP1S3, AP4M1, AP4S1, APCDD1, APLN, APOBEC3B, AQP5, AREG, ARHGAP31, ARHGEF19, ARHGEF25, ARHGEF37, ARMH4, ARNT2, ARRDC1, ARSD, ASAP3, ASF1A, ASPHD1, ASS1, ATAT1, ATOH8, ATXN7L2, ATXN7L3B, B3GNT3, B4GALNT4, B4GALT5, BAIAP2L2, BAIAP3, BBC3, BCL2L11, BCL7A, BDH2, BDKRB1, BFSP1, BHLHE40, BLVRB, BMERB1, BMF, BMP1, BOC, BPHL, BRD3, BSPRY, BTG2, BTN3A1, C1R, C1orf198, C20orf96, C21orf58, C2orf81, C6orf52, C8G, CACFD1, CACNB3, CADM4, CALCOCO1, CALML5, CAPN12, CAPN13, CAPN6, CAPN8, CASP6, CBLB, CBX2, CCDC40, CCDC80, CCNG2, CCNJ, CCR2, CD14, CD24, CDH2, CDKN1C, CDR2L, CEMIP, CENPV, CEP41, CERK, CHCHD10, CHRM1, CIART, CISD3, CLDN1, CLDND2, CMTM3, CNIH2, CNOT8, COL22A1, COL9A2, COMTD1, CPS1, CRABP2, CRACD, CREB3L4, CRISPLD2, CRLF1, CSF3R, CSKMT, CSRNP1, CSRNP2, CSRP2, CTNNA1, CTPS2, CTTNBP2NL, CTXN1, CXCL1, CXCL14, CYB561D2, CYP1A1, CYP4F3, CYSRT1, CYTH2, DBN1, DDAH2, DDX19B, DECR1, DHRS11, DHRS2, DIPK1A, DLC1, DLG3, DLX1, DNAJC18, DNAJC22, DNASE1L3, DOC2A, DOCK2, DPYSL2, DPYSL3, DRAXIN, DUSP3, DYRK1B, DZANK1, EDARADD, EFNA4, EFNB3, EFR3B, EML1, EML2, EMP1, ENPP2, ENPP3, EPGN, ERBB3, EREG, ESRP2, EVA1C, EVL, F2R, F3, FAIM2, FAM13C, FAM171A1, FAM171A2, FAM227A, FAM3D, FAM78A, FAM89B, FAXC, FBLIM1, FBXO10, FBXO15, FBXO32, FBXO43, FCGRT, FGF9, FGFBP1, FGFR1, FKBP7, FNBP1L, FRMD4A, FRMPD1, FUT3, FXYD6, FYN, FZD2, GAB2, GALK1, GBP2, GCLM, GDF15, GDPD3, GFOD2, GIPR, GJB3, GLIPR2, GLUL, GNG2, GNG4, GPC2, GPC4, GPR137B, GPR161, GPR55, GPRC5A, GPRIN1, GRB10, GSDMA, GSN, GSTA4, GTF2IRD1, H3-3A, HAGHL, HARS2, HBEGF, HCN4, HEPH, HES2, HES6, HES7, HEXD, HILPDA, HLA-DMB, HMCN1, HMGN1, HOXC9, HSD17B8, HSPB1, ID3, IFI35, IGFBP4, IGSF3, IGSF9, IL15RA, IL17B, IL18, IL1B, IL1RN, IL22RA2, IL7R, ING4, INHBB, INSIG1, IP6K2, IRX1, ITGA2B, ITGA9, ITGB1BP1, ITGBL1, IVL, KALRN, KANK4, KCNMB4, KCTD12, KDM1A, KDM4A, KDM5B, KIAA1755, KIF21B, KIF3C, KLHDC7A, KLHL24, KLHL7, KLK10, KRT4, KRT75, KRT80, KRT81, LAT2, LBH, LDB1, LDHD, LETM2, LFNG, LGALS3, LGALS9, LIAT1, LIF, LIPG, LIPH, LMBR1L, LMO2, LMO4, LNX1, LRP3, LRRC17, LRRC20, LRRC27, LRRC61, LTBP1, LYPD3, LYPD6, LYSMD2, MACO1, MACROH2A2, MAFB, MALL, MAP2K6, MAP3K12, MAPK4, MARCHF5, MARCKS, MARCKSL1, MAST1, MATCAP1, MATR3, MC5R, MCF2L, MDK, MEIS3, METRNL, METTL9, MEX3A, MEX3B, MEX3D, MGAT5B, MICAL1, MICB, MIMS2, MMP11, MMP15, MMP2, MMP28, MOCOS, MRAS, MRM1, MROH6, MST1, MT1F, MUSTN1, MXI1, MYCL, MYD88, MYO7A, NARF, NASP, NATD1, NAV1, NCEH1, NCK2, NCOA5, NDRG4, NECAB3, NELL2, NEO1, NES, NEUROD2, NICOL1, NIPSNAP1, NME3, NNMT, NONO, NOX5, NPR2, NR1H3, NREP, NRP1, NSG1, NUAK1, NUPR1, OCLN, OLFM2, OPN3, OSR1, P2RY2, P3H3, PACC1, PAK3, PAMR1, PANX1, PAPPA, PAQR5, PAQR6, PARD6G, PATZ1, PBX1, PBXIP1, PCDH1, PCDHA6, PCDHB16, PCDHB2, PCDHB8, PCDHB9, PCDHGB1, PCDHGB2, PCGF3, PCSK4, PDE7A, PDE9A, PDZD4, PFN2, PGBD1, PHETA1, PIERCE1, PIK3C2B, PITPNC1, PKIG, PLA2G4F, PLAAT2, PLCG1, PLCG2, PLEKHA4, PLEKHA8, PLEKHN1, PLEKHO1, PMEL, PNLIPRP3, PODXL2, POLB, PPARGC1A, PPFIBP2, PPM1L, PPP1R15A, PPP4R4, PRICKLE4, PRSS23, PRXL2A, PSG4, PTCH2, PTGES, PTK2B, PTK6, PTPN9, QRICH2, RAB11FIP4, RAB26, RAET1E, RALGDS, RASSF2, RBFOX2, RBPMS2, RCOR2, REEP5, RFTN1, RGL1, RHOBTB1, RHOF, RHOV, RNF122, RNF130, RNF144A, RNF150, RNF182, RNF32, ROM1, RPAIN, RRAS, S100A14, SALL2, SAMD4A, SBK1, SCARA3, SELENBP1, SEMA4C, SEMA4G, SEMA6C, SEPTIN3, SEPTIN5, SEPTIN6, SERPINA3, SETMAR, SFN, SH2D4A, SH3PXD2B, SKAP1, SLC10A3, SLC16A3, SLC22A4, SLC25A19, SLC25A29, SLC27A5, SLC29A4, SLC35E2B, SLC6A16, SLFN12, SMARCC1, SMARCC2, SMARCD3, SMOC2, SMOX, SMPDL3B, SNN, SNX22, SOAT2, SOCS1, SORBS1, SOX11, SPNS2, SPP1, SPRR1A, SSBP3, ST6GAL1, ST6GALNAC4, STAC2, STAP2, STAT4, STEAP3, STK36, STK38L, STMN1, SULT2B1, SWT1, SYBU, SYK, SYNGR2, TAP2, TCAF2, TCF3, TCF7L1, TEAD2, TFAP2C, TFDP2, TFEB, TGIF1, TGIF2, TGM2, TGM5, THSD7A, THYN1, TIMP2, TLL1, TMEM132A, TMEM141, TMEM160, TMEM176B, TMEM223, TMEM237, TMEM44, TMEM52, TMEM59L, TMEM86A, TMEM98, TMPRSS2, TMPRSS3, TMSB10, TMSB15A, TMSB15B, TMSB4X, TMTC4, TNFRSF12A, TNS1, TOX, TP53I11, TP53INP1, TP53INP2, TRIB2, TRIM5, TRPV3, TSC22D1, TSPAN6, TTC23, TTLL1, TUBA1A, TUBA4A, TUBB3, TUBB4A, TXNIP, UBE2E3, ULK1, UNC13D, UPK3B, UPP1, USF1, USP3, VCAN, VEGFC, VEGFD, VGLL4, VIPAS39, VPS37D, VSIR, WHRN, WIPF1, WNT10B, WNT6, YPEL1, YPEL5, YWHAQ, ZBED1, ZBED3, ZBED4, ZBTB17, ZBTB39, ZBTB40, ZC4H2, ZFHX2, ZFP36, ZFTA, ZFYVE1, ZNF214, ZNF250, ZNF251, ZNF254, ZNF296, ZNF3, ZNF32, ZNF358, ZNF365, ZNF428, ZNF519, ZNF532, ZNF608, ZNF627, ZNF669, ZNF713, ZNF74, ZNF792, ZNF821, ZNF837, ZSCAN16, ZSCAN2, ZSCAN9, ZSWIM3

Column: elife-58374-supp1.xlsm-0_585-SOX11; elife-58374-supp1.xlsm-0_585_3D_2days-SOX11
Genes (179): ABCG1, ACTN2, ADAM12, ADAMTS4, ADAMTS7, AGFG2, ALDH3B1, ALS2CL, ANO8, ARHGEF19, ARHGEF25, ARMH4, ARNT2, ATAT1, B4GALNT4, BAIAP2L2, BDH2, BMERB1, BMF, C2orf81, CACNB3, CADM4, CALML5, CAPN12, CBX2, CCDC40, CCNJ, CD14, CDH2, CDKN1C, CDR2L, CENPV, CHRM1, CMTM3, COMTD1, CRACD, CRISPLD2, CTXN1, CYTH2, DBN1, DDAH2, DNAJC22, DRAXIN, EFNB3, EFR3B, EML2, EVL, F2R, FAM171A1, FAM171A2, FAM227A, FAM3D, FBXO15, FGF9, FGFBP1, FKBP7, FUT3, FYN, FZD2, GNG4, GPC2, GPRC5A, GRB10, HCN4, HES7, HOXC9, HSD17B8, IFI35, IGSF9, INSIG1, IVL, KALRN, KCNMB4, KIAA1755, KIF3C, KLHDC7A, KLHL7, LBH, LGALS9, LIPG, LRRC17, LRRC27, MACROH2A2, MAFB, MAP3K12, MAPK4, MARCKSL1, MAST1, MATCAP1, MCF2L, MDK, MEIS3, MEX3A, MEX3B, MEX3D, MGAT5B, MICAL1, MMP11, MMP15, MMP2, MST1, NCEH1, NDRG4, NELL2, NREP, NSG1, OLFM2, PACC1, PAPPA, PARD6G, PCDHB2, PCDHGB1, PCDHGB2, PDE7A, PDZD4, PIERCE1, PLA2G4F, PLCG1, PLCG2, PLEKHA4, PLEKHO1, PPP1R15A, PRSS23, PTGES, QRICH2, RAB26, RAET1E, RASSF2, RCOR2, RGL1, RHOBTB1, RHOF, RNF122, RNF144A, RRAS, S100A14, SALL2, SBK1, SEMA6C, SEPTIN3, SEPTIN5, SH2D4A, SLC29A4, SLC6A16, SMARCD3, SMOX, SPRR1A, STK38L, SWT1, TAP2, TCF3, TEAD2, TGIF2, TGM2, TGM5, THSD7A, TMEM59L, TMEM86A, TMEM98, TMSB15A, TOX, TP53I11, TUBA1A, TUBB3, TUBB4A, VSIR, WNT6, YPEL1, ZBED3, ZC4H2, ZFHX2, ZFTA, ZNF250, ZNF358, ZNF627, ZNF74, ZNF821, ZSCAN2, ZSCAN9

Column: elife-58374-supp1.xlsm-1_585-Symbol
Genes (178): ABCC2, ABCG1, ACTN2, ADAMTS13, ADAMTS4, ADAMTS7, ADCY5, ADGRG3, AKR7A3, ANKRD53, AREG, ARMH4, ARNT2, ATOH8, BAIAP3, BDH2, BMF, C1R, C8G, CADM4, CALML5, CAPN8, CD14, CD24, CDKN1C, CEMIP, CHRM1, COL9A2, CRACD, CRLF1, CSF3R, CTXN1, CXCL14, CYP4F3, DBN1, DDAH2, DNASE1L3, DOCK2, DRAXIN, EDARADD, EFNB3, EFR3B, ENPP2, ENPP3, EREG, FAM13C, FAM171A2, FAM89B, FBLIM1, FBXO15, FBXO43, FGF9, FKBP7, FRMPD1, FXYD6, FYN, GDPD3, GNG2, GNG4, GPC2, GPR55, GSDMA, GSTA4, HCN4, HLA-DMB, IL17B, IL1B, IL1RN, IL22RA2, INHBB, ITGA9, IVL, KALRN, KCNMB4, KCTD12, KIAA1755, KIF3C, KRT4, KRT75, LBH, LDHD, LGALS9, LIAT1, LRRC17, LYPD6, MAFB, MAPK4, MARCKSL1, MC5R, MCF2L, MDK, MEIS3, MEX3A, MEX3B, MGAT5B, MMP11, MMP2, MT1F, MUSTN1, MYCL, NATD1, NDRG4, NELL2, NEUROD2, NREP, NSG1, OLFM2, P3H3, PAMR1, PAPPA, PBXIP1, PCDHB16, PCDHB2, PCDHB8, PDE9A, PLA2G4F, PLAAT2, PLEKHO1, PSG4, PTCH2, PTGES, QRICH2, RASSF2, RBPMS2, RCOR2, RHOBTB1, RNF122, RNF144A, RNF150, RNF182, RNF32, SBK1, SEMA6C, SEPTIN3, SEPTIN5, SERPINA3, SKAP1, SLC29A4, SLC6A16, SMOC2, SOAT2, SOCS1, SOX11, SPNS2, SPP1, SPRR1A, STAC2, SWT1, TCAF2, TEAD2, TGM2, THSD7A, TLL1, TMEM132A, TMEM176B, TMEM44, TMEM52, TMPRSS2, TMSB15A, TMSB15B, TOX, TP53I11, TP53INP1, TUBA1A, TUBB3, TUBB4A, UPK3B, VEGFD, WIPF1, WNT6, YPEL1, ZC4H2, ZFHX2, ZFTA, ZNF214, ZNF365, ZNF713, ZSCAN2

Column: elife-58374-supp1.xlsm-0_585_3D_2days-Symbol; elife-58374-supp1.xlsm-0_585_3D_2days-Symbol_1; elife-58374-supp1.xlsm-Common_in_3D_0_585-Symbol; elife-58374-supp1.xlsm-3D_2days-Symbol
Genes (1018): A2M, A2ML1, AADAT, AARD, ABCA12, ABCB11, ABCC3, ABCG1, ABCG4, ABHD14A-ACY1, ABLIM3, ACADM, ACAT2, ACE, ACE2, ACO1, ACOX2, ACP3, ACRBP, ACSL1, ACSL5, ACTN2, ADAM11, ADAM12, ADAM15, ADAM21, ADAM23, ADAM9, ADAMTS1, ADAMTS13, ADAMTS18, ADAMTS4, ADAMTS7, ADAMTSL3, ADCY3, ADGRB1, ADGRF1, ADGRF5, ADGRG3, AGAP2, AGFG2, AGMAT, AGPAT4, AGR2, AHNAK, AHRR, AKR1B10, ALDH1A3, ALDH3A1, ALDH3B1, ALDOA, ALS2CL, AMIGO1, AMY2B, ANKRD1, ANKRD12, ANKRD13B, ANKRD18B, ANKRD34A, ANLN, ANO8, ANPEP, ANTXR2, ANXA1, ANXA9, AOC2, APBB3, APOD, APOL3, APOL4, APOL6, AR, AREG, ARHGAP23, ARHGAP25, ARHGAP29, ARHGAP30, ARHGAP4, ARHGEF19, ARHGEF2, ARHGEF25, ARHGEF39, ARID3B, ARID5A, ARL14, ARMH4, ARNT2, ASF1B, ASGR1, ASPH, ASPM, ASS1, ATAD5, ATAT1, ATF3, ATP6V0A4, ATP6V1G2, ATP8B1, AURKA, AUTS2, B3GALT1, B3GNT3, B4GALNT4, BAIAP2L2, BBC3, BCAN, BCAS1, BCL11B, BCL2L14, BCL6, BDH2, BDKRB2, BEAN1, BIRC3, BLVRB, BMERB1, BMF, BMP1, BPI, BRCA2, BRSK2, BSCL2, C12orf60, C1QTNF6, C1R, C1orf116, C20orf96, C2orf81, C3, C4B, C5orf46, C6orf141, CACNB3, CADM4, CALML5, CAPN12, CAPN8, CARMIL3, CASP6, CATSPERQ, CBX2, CCDC112, CCDC126, CCDC170, CCDC18, CCDC40, CCDC74A, CCDC80, CCNJ, CD101, CD14, CD180, CD274, CD55, CD7, CD70, CDH2, CDH24, CDK5R1, CDKN1C, CDKN2D, CDKN3, CDR2L, CDS1, CEACAM5, CEACAM6, CEBPD, CELF4, CEMIP, CENPE, CENPM, CENPV, CFAP263, CFAP65, CFAP95, CFHR1, CHAC2, CHN1, CHODL, CHRM1, CHRNB2, CHRNE, CHST2, CHST4, CHST6, CISD3, CKMT1A, CLBA1, CLDN1, CLDN8, CLGN, CLIP2, CLMP, CMTM3, CNIH2, COBLL1, COL11A2, COL18A1, COL1A1, COL22A1, COL24A1, COL2A1, COL4A1, COL4A2, COL5A2, COL9A2, COMTD1, CORO2B, CORO7, CP, CPVL, CRABP2, CRACD, CREG1, CRHR1, CRISPLD2, CRTAM, CRYBG2, CSF1, CSRNP2, CSRP2, CSTA, CSTB, CTSD, CTSS, CTXN1, CYBRD1, CYP21A2, CYP4B1, CYP4F12, CYP4F3, CYP51A1, CYRIA, CYTH2, DAPK2, DBN1, DCLK1, DCLK2, DCX, DDAH2, DDX60L, DENND2D, DHCR24, DHRS9, DIAPH3, DLL1, DLX1, DLX2, DMBT1, DNAAF1, DNAAF2, DNAAF3, DNAH2, DNAH7, DNAI1, DNAJB5, DNAJC22, DOCK8, DPYD, DRAM2, DRAXIN, DRC3, DRC9, DYRK1B, E2F1, EBLN2, EBP, EDAR, EDIL3, EEA1, EFCAB6, EFEMP1, EFNA4, EFNB3, EFR3B, EGF, EGR2, EGR3, ELAVL2, ELFN2, ELL2, ELOVL6, ELOVL7, EMILIN1, EML2, EMP2, ENG, ENPP3, ENTPD2, ENTPD8, EPAS1, EPB41L1, EPB41L4A, EPHB1, EPHB6, EPHX1, EPOP, ERBB3, ERCC6L, ERMP1, ESCO2, ETFDH, ETV4, EVL, F2R, F8A1, FA2H, FADS1, FAM111B, FAM114A1, FAM117B, FAM171A1, FAM171A2, FAM180B, FAM227A, FAM227B, FAM3D, FAM78A, FANK1, FAS, FASN, FBLIM1, FBLN2, FBRSL1, FBXO15, FCGRT, FCRLA, FDFT1, FGD5, FGF13, FGF2, FGF9, FGFBP1, FKBP7, FLNA, FLRT2, FLRT3, FMN1, FMO4, FOXD4, FSCN3, FUT3, FXYD5, FXYD6, FYB1, FYN, FZD2, GABRE, GAL3ST4, GALNT5, GCHFR, GCLM, GCNT3, GDF11, GDF9, GDPD3, GFOD1, GFRA1, GGT6, GJA5, GJB1, GK, GLI2, GLIS3, GLP1R, GLT1D1, GNA14, GNA15, GNAT2, GNE, GNG2, GNG4, GNG7, GOLGA8N, GPC2, GPD1L, GPR160, GPR161, GPR18, GPRC5A, GPRC5B, GPRIN3, GPSM1, GPX2, GRAMD1A, GRB10, GRM4, GSDMC, GSR, GSTA4, H2BC18, H2BC21, H3C2, HAPLN3, HBG2, HCAR2, HCN4, HEPH, HES2, HES7, HEXB, HEY1, HFE, HGFAC, HIP1, HMGB3, HMGCS1, HNRNPA1L2, HOMER3, HOXC9, HPGD, HPSE, HSD17B14, HSD17B8, HSH2D, HSPB1, HSPB2, HYAL1, IDI1, IER5L, IFFO1, IFI35, IFITM10, IFTAP, IGSF3, IGSF9, IL13, IL1RN, IL20RB, IL36RN, IL4R, IL7R, INSIG1, IRF2BPL, IRX6, ISL2, ITGA1, ITGA7, ITGA9, ITGB1BP1, ITM2A, ITPR1, ITPRID1, IVL, JPH1, KALRN, KCNA2, KCND1, KCNF1, KCNMB4, KIAA0319, KIAA1549L, KIAA1755, KIDINS220, KIF14, KIF18A, KIF20B, KIF26B, KIF3C, KLF13, KLF2, KLF7, KLHDC7A, KLHL31, KLHL7, KLK6, KRT13, KRT19, KRT4, KRT79, KRTAP5-10, KYNU, L3MBTL3, LATS2, LBH, LCE2A, LCE3A, LCN12, LCN2, LDB1, LDHA, LDLR, LFNG, LGALS9, LGALS9B, LGALS9C, LIAT1, LIPG, LIPH, LIPK, LMBR1L, LMO4, LPAR5, LRFN1, LRG1, LRP8, LRRC17, LRRC24, LRRC27, LRRC31, LRRC37A3, LRRC49, LRRC61, LRRC66, LSS, LTK, LXN, LY6E, LY75, LYPD3, LYZ, MAB21L4, MACROH2A2, MAD2L2, MAFB, MALL, MAML3, MAN1A1, MAP1B, MAP3K12, MAP3K5, MAPK4, MAPK8IP1, MARCKS, MARCKSL1, MAST1, MATCAP1, MB21D2, MCF2L, MCUB, MDH1B, MDK, ME1, MEIS3, MEX3A, MEX3B, MEX3D, MFSD1, MGAT5B, MGST1, MGST2, MICAL1, MIDN, MILR1, MKI67, MLKL, MLLT11, MLPH, MMAB, MME, MMP11, MMP14, MMP15, MMP2, MMP28, MNS1, MORN3, MPP2, MROH6, MSMO1, MST1, MTFR2, MTURN, MTUS1, MUC1, MVD, MVK, MYCL, MYH15, MYH7B, MYO15A, MYRFL, NAAA, NANS, NAP1L5, NBEAL1, NCALD, NCEH1, NDRG4, NDUFA13, NECAB3, NEIL3, NEK10, NEK3, NELL2, NEURL1B, NEURL3, NFASC, NFATC1, NFE2, NID1, NIPAL1, NKAIN1, NLGN3, NLRP1, NMB, NME5, NMNAT2, NPIPB3, NQO1, NR4A1, NR4A2, NREP, NRP2, NSG1, NTN1, NTN4, NUF2, NWD1, OAS1, OAS3, ODAD4, OLFM2, OLFML2A, OPRL1, OSCP1, OTUB2, P2RY2, PACC1, PADI1, PADI3, PAG1, PALD1, PAPPA, PAQR5, PARD6G, PARM1, PATZ1, PBK, PBXIP1, PC, PCBP4, PCDHA4, PCDHA6, PCDHB11, PCDHB2, PCDHB3, PCDHB5, PCDHB7, PCDHGA5, PCDHGA6, PCDHGB1, PCDHGB2, PCGF3, PCMTD2, PDE11A, PDE4B, PDE7A, PDGFRA, PDK3, PDLIM2, PDZD4, PECAM1, PEX11A, PGBD1, PGM1, PGM2L1, PHC1, PHETA1, PI3, PIERCE1, PIEZO1, PIGR, PIK3IP1, PKIG, PKN3, PLA2G4F, PLA2R1, PLAAT2, PLAAT3, PLAAT4, PLAU, PLCE1, PLCG1, PLCG2, PLCXD2, PLEKHA4, PLEKHG1, PLEKHG2, PLEKHO1, PLEKHO2, PLEKHS1, PLIN1, PLIN4, PNLIPRP3, PNPLA3, PODNL1, PODXL, PODXL2, POF1B, POLQ, PON3, POU5F1B, POU6F1, PPARGC1B, PPIL6, PPP1R15A, PPP4R4, PRDX4, PRELP, PRMT8, PROM2, PROX1, PRR4, PRRG4, PRRT1, PRSS12, PRSS21, PRSS22, PRSS23, PRSS27, PRSS33, PRTG, PRUNE2, PSCA, PTBP2, PTCHD4, PTGES, PTK6, PTN, PTPRH, PTPRR, PTX3, PUSL1, PXDN, PXDNL, QRICH2, RAB15, RAB26, RAB27B, RAB44, RAB7B, RAET1E, RAET1L, RAG1, RARRES1, RASL11A, RASSF2, RASSF5, RCOR2, RELN, RERG, RFPL2, RGL1, RGS6, RHBDL2, RHOBTB1, RHOBTB3, RHOF, RIN1, RLBP1, RNF122, RNF144A, RNF208, RNF223, ROR2, RORB, RPAIN, RRAS, RSPH1, RTBDN, RTN1, S100A14, S100A4, S100P, S1PR5, SACK1A, SACS, SALL2, SAMD9L, SBK1, SCAMP5, SCAND3, SCD, SCEL, SCNN1A, SCNN1B, SDC3, SDCBP2, SDR9C7, SELL, SEMA4C, SEMA6C, SERPINA5, SERPINB1, SERPINB3, SGMS2, SGO2, SGSM1, SH2D4A, SHANK1, SHC3, SHCBP1, SHISA2, SHISAL1, SHMT1, SHROOM1, SHROOM2, SKOR1, SLC12A8, SLC13A2, SLC13A3, SLC16A5, SLC16A7, SLC16A9, SLC1A5, SLC27A2, SLC29A2, SLC29A4, SLC2A6, SLC35F3, SLC37A2, SLC39A2, SLC39A8, SLC41A2, SLC4A11, SLC6A14, SLC6A16, SLC7A1, SLC7A11, SLC7A5, SLCO2A1, SLIT2, SLITRK6, SLPI, SMARCD3, SMCO4, SMOX, SNCG, SNED1, SNN, SNTB1, SOCS2, SOCS3, SOX11, SPAG1, SPAG17, SPATA12, SPC24, SPI1, SPOCK1, SPRED3, SPRR1A, SPRR3, SPRY3, SPTSSB, SQLE, SREBF2, SRPX2, SSH3, ST6GALNAC3, ST8SIA1, STAMBPL1, STARD4, STEAP2, STING1, STK32A, STK36, STK38L, STMN1, STOM, STYK1, SUGCT, SULT2B1, SV2C, SVBP, SWT1, SYBU, SYDE2, SYNPO, SYT16, SYT8, SYTL2, TAP2, TAS2R14, TBC1D8B, TCF19, TCF3, TCN2, TEAD2, TECTA, TENM4, TENT5A, TEX38, TFPI, TGFB2, TGFBR3, TGIF2, TGM2, TGM5, THBS2, THEM6, THOC5, THSD4, THSD7A, TIA1, TIMP2, TK1, TLCD4, TLR1, TLR3, TLR6, TMEM132E, TMEM141, TMEM184A, TMEM40, TMEM44, TMEM45A, TMEM59L, TMEM86A, TMEM88, TMEM98, TMPRSS11E, TMSB15A, TMSB15B, TMT1A, TNFSF10, TNFSF14, TNFSF15, TNNI2, TOX, TP53I11, TP53INP2, TRAF1, TRAM2, TREM1, TRIM14, TRIM31, TRIM36, TRIM45, TRIM7, TRPC1, TRPM3, TRPV1, TRPV2, TSC22D1, TSNAXIP1, TSPAN1, TTC21A, TTC39A, TTC39B, TTLL1, TUBA1A, TUBA4A, TUBB3, TUBB4A, TWIST2, UBA7, UGT1A6, ULK1, ULK4, UPK2, UPK3B, USP49, VASH2, VAX2, VCAN, VEGFC, VGF, VGLL4, VILL, VPS37D, VSIG10L, VSIR, VWA5A, WBP1, WDR19, WFDC12, WNT6, WNT7B, YPEL1, YPEL4, ZBED1, ZBED3, ZBTB46, ZC4H2, ZFHX2, ZFP37, ZFP69B, ZFP90, ZFTA, ZG16B, ZNF10, ZNF17, ZNF184, ZNF195, ZNF23, ZNF250, ZNF251, ZNF260, ZNF285, ZNF286A, ZNF3, ZNF311, ZNF322, ZNF333, ZNF358, ZNF385A, ZNF385D, ZNF391, ZNF516, ZNF548, ZNF608, ZNF627, ZNF670, ZNF674, ZNF711, ZNF74, ZNF764, ZNF766, ZNF775, ZNF8, ZNF821, ZNF84, ZSCAN16, ZSCAN2, ZSCAN23, ZSCAN9

Column: elife-58374-supp1.xlsm-1_585_3D_2days-Symbol
Genes (172): ABCG4, ABHD14A-ACY1, ACTN2, ADAMTS18, ADAMTS4, ADAMTS7, ADGRF5, ADGRG3, AKR1B10, ANKRD1, ANXA9, APOL4, ASGR1, ATP6V1G2, BCAS1, BCL11B, BMF, CAPN8, CATSPERQ, CCDC170, CD14, CD7, CEACAM5, CELF4, CFAP65, CFAP95, CFHR1, CHRM1, CHRNB2, CHRNE, CHST4, COL2A1, CP, CRACD, CRHR1, CRTAM, CTXN1, CYP4F12, DCLK1, DMBT1, DNAAF1, DNAI1, DRAXIN, EDAR, EGR2, ELAVL2, F2R, FAM171A2, FAM180B, FBLN2, FCRLA, FGD5, FGF13, FGF9, FSCN3, FXYD6, FYB1, FYN, GAL3ST4, GJB1, GLI2, GLP1R, GLT1D1, GNA14, GNAT2, GNG2, GPC2, GPR18, GPRIN3, GRM4, H3C2, HBG2, HCAR2, HCN4, HGFAC, HSD17B14, HSPB2, IFFO1, IL13, IL7R, ITM2A, KALRN, KCNA2, KCNF1, KCNMB4, KRT79, KRTAP5-10, LBH, LCE2A, LCE3A, LGALS9B, LGALS9C, LRG1, LRRC17, LTK, MAFB, MDK, MEIS3, MEX3A, MEX3B, MME, MMP11, MMP2, MYH15, MYH7B, MYO15A, MYRFL, NDRG4, NEK10, NELL2, NID1, NKAIN1, NPIPB3, NREP, ODAD4, OLFM2, OPRL1, PALD1, PAPPA, PCDHB11, PGM2L1, PIGR, PLA2G4F, PLAAT2, PLEKHO1, PODNL1, PRMT8, PTPRR, PTX3, RAB44, RASSF2, RELN, RFPL2, RHOBTB1, ROR2, RORB, RTBDN, SBK1, SDR9C7, SEPTIN3, SERPINB3, SHANK1, SHISAL1, SKOR1, SLC29A4, SLC6A16, SLCO2A1, SNED1, SOX11, SPAG17, SPATA12, SPI1, SYT16, TEX38, TMEM132E, TMEM88, TMSB15A, TMSB15B, TOX, TRAF1, TREM1, TRIM31, TRPM3, TRPV1, TRPV2, TUBA1A, TUBB3, TUBB4A, WFDC12, WNT6, YPEL1, YPEL4

Column: elife-58374-supp1.xlsm-0_585_3D_5days-Symbol; elife-58374-supp1.xlsm-Common_in_3D_0_585-Symbol_1; elife-58374-supp1.xlsm-3D_5days-Symbol
Genes (792): A2M, A2ML1, AADAT, AARD, ABCA12, ABCA13, ABCC3, ABCG1, ABHD16A, ABI3BP, ABTB3, ACAT2, ACO1, ACOT11, ACOX2, ACP5, ACSF2, ACSL5, ACTN2, ADAM11, ADAM12, ADAM15, ADAM23, ADAMTS1, ADAMTS18, ADAMTS4, ADAMTS7, ADAMTSL5, ADCY3, ADGRG7, ADIRF, AGAP2, AGFG2, AGPAT4, AGR2, AHRR, ALDH1A3, ALDH3B1, ALS2CL, AMIGO1, AMIGO2, AMY2B, ANK2, ANKRD1, ANKRD13B, ANKRD18B, ANKRD29, ANO4, ANO8, ANTXRL, ANXA8, ANXA8L1, ANXA9, AOC1, AOC2, AP1S2, APOBEC3G, APOL3, APOL4, APOLD1, AQP1, AR, ARC, ARHGAP23, ARHGAP4, ARHGEF19, ARHGEF25, ARHGEF39, ARK2C, ARMH1, ARMH4, ARNT2, ARPC1B, ARRB1, ARSG, ASTN1, ATAT1, ATF3, ATP10B, B2M, B3GNT8, B4GALNT4, BAIAP2L2, BBOF1, BCAS1, BCL2, BCL2L2-PABPN1, BDH2, BDKRB2, BEX2, BGN, BHLHE40, BIRC3, BMERB1, BMF, BMP2, BMPER, BPI, BRSK2, C1QTNF6, C21orf91, C2orf15, C2orf81, C3, C6orf141, CA6, CACNB3, CADM4, CALML5, CAMP, CAPN12, CARMIL3, CASTOR2, CBX2, CBX7, CCDC112, CCDC18, CCDC40, CCL20, CCNJ, CD14, CD24, CD274, CD302, CD59, CD82, CD96, CDH2, CDH24, CDHR2, CDK5R1, CDKN1C, CDKN2D, CDKN3, CDR2L, CEACAM5, CEACAM6, CENPE, CENPV, CEP162, CEP68, CERCAM, CFAP263, CFAP65, CFAP73, CHI3L2, CHML, CHRM1, CHRNB2, CHRNE, CIROZ, CLDN10, CLDN9, CLGN, CLMP, CMTM3, COBLL1, COL12A1, COL1A1, COL27A1, COL28A1, COL4A1, COL5A2, COL6A6, COLQ, COMTD1, COPZ2, CPM, CPVL, CRACD, CREG1, CRHR1, CRISPLD2, CRTAM, CSF1, CSPG5, CSTA, CTSL, CTTNBP2NL, CTXN1, CXCL3, CXCL8, CXCR4, CYB5R2, CYP2E1, CYRIA, CYTH2, DAPK2, DBN1, DCLK1, DCX, DDAH2, DDX19B, DDX47, DENND2B, DENND2D, DHCR24, DHRS2, DHRS3, DHRS9, DLL1, DNAAF1, DNAAF3, DNAH7, DNAI1, DNAJC22, DNASE1L2, DOCK2, DOCK8, DPYD, DRAM1, DRAXIN, DRC3, DRC9, EBP, EDAR, EDIL3, EDN1, EFEMP1, EFNB3, EFR3B, EGF, EGFL7, EGR2, EHBP1L1, EIF4EBP1, ELAVL2, EML2, ENG, ENPP1, ENPP5, ENTPD2, ENTPD8, EPHB1, EPHB6, EVL, EXTL1, F2R, F5, F8A1, FADS1, FAM107A, FAM114A1, FAM117B, FAM171A1, FAM171A2, FAM180B, FAM221B, FAM227A, FAM241A, FAM3D, FANK1, FAS, FAT2, FBLN2, FBN3, FBRSL1, FBXO15, FBXO2, FCRLA, FDFT1, FEZ1, FGF13, FGF2, FGF8, FGF9, FGFBP1, FHAD1, FIBCD1, FKBP7, FLNA, FLRT2, FOXA3, FOXD3, FRAT2, FRS3, FSD1L, FUT3, FXYD5, FYN, FZD2, GAL3ST4, GALNT14, GAS2, GAS7, GASK1B, GCHFR, GCNT3, GDF11, GDPD2, GEM, GFI1, GJA5, GJB4, GJB7, GLI2, GLT1D1, GNAT2, GNG3, GNG4, GNG7, GOLGA6L9, GPC2, GPR137C, GPR3, GPRC5A, GPRC5B, GPT, GRB10, GRK5, GRM4, GSTA1, GTF2H2, GTF2IRD2B, GUSB, H2AC20, H2BC18, H2BC21, H3C7, HBG2, HCN4, HERC5, HES6, HES7, HEXB, HEY1, HFE, HGFAC, HIC2, HILPDA, HIP1, HLA-B, HLA-C, HLA-F, HMGB3, HNRNPA1L2, HOMER3, HOXC9, HP, HSD11B1L, HSD11B2, HSD17B14, HSD17B2, HSD17B8, HSH2D, ICAM1, IFI35, IGSF9, IKZF3, IL13, IL13RA2, IL20RB, IL22RA2, IL4R, INSIG1, IQCN, IRAK2, IRF1, ITGA1, ITGA3, ITGA7, ITGB5, IVL, JADE2, KALRN, KCNMB4, KDM7A, KIAA1549L, KIAA1755, KIDINS220, KIF12, KIF27, KIF3C, KITLG, KLF12, KLF13, KLF4, KLF7, KLHDC7A, KLHL23, KLHL31, KLHL7, KRT19, KRT79, KYNU, L3MBTL3, LAMA3, LAMA4, LBH, LCA5L, LCE2A, LCN2, LDLR, LGALS9, LGALS9B, LGALS9C, LIME1, LINGO2, LIPG, LOXL3, LOXL4, LPAR5, LRFN1, LRG1, LRRC17, LRRC27, LRRC34, LRRC49, LSS, LTK, LXN, LYN, LYZ, MAB21L4, MACROH2A2, MAD2L2, MAFB, MAN1C1, MAP2K6, MAP3K12, MAP3K5, MAPK4, MARCKSL1, MAST1, MATCAP1, MB21D2, MCF2L, MDK, MEIS3, MELTF, MEMO1, MERTK, METRN, MEX3A, MEX3B, MEX3D, MFSD2A, MGAT5B, MICAL1, MILR1, MLKL, MMP1, MMP11, MMP15, MMP2, MMP7, MMP9, MPP1, MPP2, MRGPRX3, MSMO1, MST1, MTURN, MVK, MYH15, MYO7A, MYRFL, NATD1, NCALD, NCEH1, NDRG4, NEK10, NELL2, NEURL3, NHLRC4, NID1, NKAIN1, NLGN3, NMB, NMU, NOMO2, NOTCH4, NR4A2, NREP, NRGN, NRL, NSG1, NWD1, OAS1, OAS3, ODF2L, OLFM2, OLFML2A, OPTN, OSM, PACC1, PADI1, PADI3, PALD1, PAPPA, PAPSS2, PARD6G, PARM1, PC, PCDHA4, PCDHB2, PCDHGB1, PCDHGB2, PCMTD2, PCSK5, PDE11A, PDE1C, PDE7A, PDGFRL, PDZD4, PDZK1IP1, PECAM1, PGM2L1, PI3, PIERCE1, PIGR, PIK3AP1, PJVK, PLA2G4F, PLA2R1, PLAAT3, PLAAT4, PLCG1, PLCG2, PLCH2, PLEKHA4, PLEKHG2, PLEKHO1, PLEKHO2, PLIN4, PLPP3, PLXNA2, PNPLA3, POLR2J3, PON3, POPDC3, POU6F1, PPP1R15A, PRELP, PROCR, PROM2, PROX1, PRR4, PRRT1, PRSS12, PRSS21, PRSS23, PRSS27, PRSS33, PRTG, PSCA, PSMB10, PSMB9, PSTPIP1, PTCH2, PTGES, PTN, QRICH2, RAB26, RAB43, RAB44, RAET1E, RAPGEF3, RARRES1, RASL11A, RASSF2, RASSF5, RCOR2, RDH5, RELB, RGL1, RGS9, RHBDL2, RHOBTB1, RHOF, RIMS3, RNF122, RNF144A, RORB, RORC, RPL41, RPS6KA2, RRAS, RSPO3, RTN1, RTN4RL1, S100A1, S100A14, S100A9, S100P, S1PR5, SAA1, SAA2, SALL2, SAMD14, SBK1, SBSN, SCAND3, SCARB1, SCD, SCNN1A, SCNN1B, SCRG1, SDK2, SECTM1, SELL, SEMA6C, SERPINA1, SERPINA3, SERPINA5, SERPINB3, SH2B3, SH2D4A, SHANK1, SHC3, SHISA2, SHISA3, SHISAL1, SHROOM1, SIX2, SKOR1, SLC13A3, SLC16A5, SLC1A3, SLC29A4, SLC2A6, SLC35E2B, SLC35F3, SLC37A2, SLC39A2, SLC45A3, SLC52A1, SLC6A14, SLC6A16, SLC9A7, SLCO2A1, SLIT2, SLIT3, SLPI, SMARCD3, SMCO4, SMIM3, SMOC1, SMOX, SNCA, SNCG, SNED1, SNTA1, SNTB1, SOCS2, SOCS3, SOX11, SP6, SPAG1, SPAG17, SPATA12, SPC24, SPOCK1, SPRR1A, SPRY3, SREBF2, SRPX2, SSUH2, ST8SIA5, ST8SIA6, STARD4, STK31, STK38L, STK39, STOM, STX19, STYK1, SULT1A1, SWT1, SYNPO2, SYT11, SYTL2, TAP1, TAP2, TAPBPL, TAS2R50, TBC1D10C, TBC1D19, TBC1D8B, TCF3, TCN1, TEAD2, TENM4, TENT5A, TET1, TFCP2L1, TFPI, TG, TGFBI, TGFBR3, TGIF2, TGM1, TGM2, TGM5, THBS2, THSD7A, TIA1, TIMP1, TK1, TLCD5, TLR1, TLR3, TMEM238, TMEM40, TMEM59L, TMEM86A, TMEM98, TMOD1, TMPRSS2, TMSB15A, TMTC4, TNFAIP2, TNFSF10, TNFSF14, TNFSF15, TNIP3, TNS1, TOR4A, TOX, TP53I11, TRAF1, TREM1, TRIM14, TRIM31, TRIM36, TRIM71, TRPV2, TSHZ2, TSNAXIP1, TSPAN1, TSPYL4, TUBA1A, TUBB3, TUBB4A, UBA7, USP49, VASH2, VIPR1, VSIR, WDR19, WNT2B, WNT6, YPEL1, ZBED3, ZBTB26, ZBTB39, ZBTB7C, ZC3H12A, ZC4H2, ZDHHC14, ZFHX2, ZFP37, ZFTA, ZG16B, ZKSCAN3, ZNF10, ZNF124, ZNF184, ZNF19, ZNF195, ZNF23, ZNF250, ZNF254, ZNF260, ZNF286A, ZNF322, ZNF333, ZNF358, ZNF385D, ZNF391, ZNF419, ZNF516, ZNF519, ZNF547, ZNF613, ZNF627, ZNF670, ZNF708, ZNF711, ZNF713, ZNF74, ZNF749, ZNF780B, ZNF789, ZNF8, ZNF821, ZNF84, ZNF891, ZSCAN2, ZSCAN23, ZSCAN5A, ZSCAN9
